Gene lists read by software from the paper's tables and supplementary files (Rummagene). Names were converted to human gene symbols, whatever the organism studied; row order is not kept.

Genes (23): MMP1 MMP10 MMP11 MMP12 MMP13 MMP14 MMP15 MMP16 MMP17 MMP19 MMP2 MMP20 MMP21 MMP23B MMP24 MMP25 MMP26 MMP27 MMP28 MMP3 MMP7 MMP8 MMP9
Column: 12931_2016_Article_343.nxml--MMP

Paper: PMC4779202
